Paper: PMC11208456
Source: Rummagene, which extracts columns of genes from supplementary tables. Genes are given as human symbols even where the study used another organism, and not in the table's order.

Column: DataSheet_1.docx-3-Supplementary_Table_S3_List_of_genes_and_mutation_regions_included_in_the_targeted_sequencing_1
Genes (146): OR6F1 UBE3B PCDH17 ZNF283 NCOA3 RUNX1T1 USP12 EIF4G3 CPB1 CHRNA3 MPL KLC4 SDF2 PCSK5 FBN2 PMEL MXRA7 KDM3A TRIM24 MLH3 CDKN2A KMT2D PTPRM PIK3CA SPATA18 ABCA6 CP SUPT6H ANO8 P2RY1 NLGN4Y MRTFA DOCK1 PPP1R15A OR6N1 SUPT20H ITGBL1 MERTK FAT1 TAF8 MTMR2 NFE2L2 UTP20 USP34 OR3A1 ZC3H18 RBM39 GCKR DHH EHMT1 CXXC1 GCG NSD1 CACNB3 PARP12 ATP11B RPP30 RNF213 CUL3 MYO5A ADAM9 MDGA2 DEPDC1 HYLS1 PHLDB3 NUBP2 RB1 SLITRK3 RIMS2 RYR2 VPS18 PRRT3 FBXW7 DCSTAMP NR4A3 SLC26A2 TLN2 LGI1 FSTL5 KHDRBS1 AOPEP PDZD8 THOC5 COL3A1 NRG3 RALYL PCLO NRK THSD7A HLA-A NUP98 ADAMTS9 ITSN2 PARN NOTCH1 CLEC14A AFF1 TASOR SLC4A4 ASTE1 MZF1 ZBTB1 LYZL6 ZBTB8B CACNA1C CCHCR1 CASP8 GPR137B HRAS KDELR2 TCN1 TP53 ACLY GALNT13 PIK3R1 HECW1 KLHL11 BOC RBM12 CDH10 CYLC2 PRDM4 CTCF MUC5B TRAF3 NFKB1 MIIP TMEM184C NOS2 ZSCAN30 AJUBA PTEN SIPA1L3 DGKB GABRR1 LYSMD4 TAMALIN TYW1 TSHZ3 SNTG1 TGFBR2 GUCY1A2 RPS12 CATSPER1 ADGRG4 PCIF1
